Paper: PMC9448906
Gene lists read by software from the paper's tables and supplementary files (Rummagene). Names were converted to human gene symbols, whatever the organism studied; row order is not kept.

Column: DataSheet1.xlsx-Table_S1-Table_S1_Lactate_related_genes_in_the_MSigDB_database
Caption: Click here for additional data file
Genes (267): AARS2, ACAD9, ACAT1, ACAT2, ACTN3, ADAMTS13, AGK, AIFM1, ALDH7A1, ALDOB, ATAD3A, ATP5F1D, ATP5F1E, ATPAF2, BCKDHA, BCKDHB, BCS1L, BOLA3, C1QBP, CA5A, CAMKMT, CARS2, CHCHD10, CLPB, COA6, COA8, COQ2, COQ4, COQ8A, COQ9, COX10, COX14, COX15, COX16, COX20, COX4I1, COX5A, COX6A2, COX6B1, COX8A, COXFA4, CYC1, CYP27A1, DARS2, DBT, DGUOK, DLAT, DLD, DNAJC19, DNM1L, EARS2, ECHS1, ELAC2, ETHE1, FARS2, FASTKD2, FBP1, FBXL4, FDX2, FH, FOXRED1, G6PC1, GATB, GATC, GATM, GFER, GFM1, GFM2, GOT2, GTPBP3, GYS2, HADH, HADHA, HADHB, HAGH, HIBCH, HIF1A, HMGCL, HPDL, HS6ST2, HSD17B10, HTRA2, IBA57, ISCA1, ISCU, KARS1, LARS1, LARS2, LDHA, LDHAL6B, LDHB, LDHC, LDHD, LIAS, LIPT1, LIPT2, LONP1, LRPPRC, LYRM4, LYRM7, MDH2, MECP2, MICOS13, MIPEP, MLYCD, MPC1, MPV17, MRPL12, MRPL3, MRPL44, MRPS14, MRPS16, MRPS22, MRPS28, MRPS34, MRPS7, MT-ATP6, MT-CO1, MT-CO2, MT-CO3, MT-CYB, MT-ND1, MT-ND2, MT-ND3, MT-ND4, MT-ND5, MT-ND6, MTFMT, MTO1, MTRFR, NADK2, NARS2, NAXE, NDUFA1, NDUFA10, NDUFA11, NDUFA12, NDUFA13, NDUFA2, NDUFA6, NDUFA8, NDUFA9, NDUFAF1, NDUFAF2, NDUFAF3, NDUFAF4, NDUFAF5, NDUFAF6, NDUFAF8, NDUFB10, NDUFB11, NDUFB3, NDUFB8, NDUFB9, NDUFC2, NDUFS1, NDUFS2, NDUFS3, NDUFS4, NDUFS6, NDUFS7, NDUFS8, NDUFV1, NDUFV2, NFS1, NFU1, NGLY1, NUBPL, OCRL, OGDH, PARK7, PC, PCCA, PCCB, PCK1, PDHA1, PDHB, PDHX, PDP1, PDSS1, PDSS2, PER2, PET100, PET117, PFKFB2, PHKA2, PHKG2, PITRM1, PLPBP, PMPCA, PMPCB, PNKD, PNPLA8, PNPO, PNPT1, POLG, POLG2, PPM1B, PREPL, PUS1, PYGL, QRSL1, RARS1, RARS2, RMND1, RNASEH1, RRM2B, RYR1, SCO1, SCO2, SDHA, SDHB, SDHD, SERAC1, SFXN4, SLC13A5, SLC19A3, SLC25A10, SLC25A12, SLC25A13, SLC25A19, SLC25A21, SLC25A26, SLC25A3, SLC25A4, SLC25A42, SLC37A4, SLC3A1, SLC7A7, SOD1, SQOR, SUCLA2, SUCLG1, SURF1, SYNJ1, TACO1, TAFAZZIN, TANGO2, TARS2, TIGAR, TIMM22, TIMM50, TIMMDC1, TK2, TKFC, TMEM126B, TMEM70, TP53, TPK1, TRMT10C, TRMT5, TRMU, TRNT1, TSFM, TUFM, TWNK, TXN2, TYMP, UQCC3, UQCRB, UQCRC2, UQCRFS1, UQCRQ, USP18, WARS2, YARS1, YARS2

Column: DataSheet1.xlsx-Table_S3-Table_S4_Identification_of_candidate_genes_for_constructing_prognostic_models_by_Multivariate_Cox_regression_analysis
Caption: Click here for additional data file
Genes (7): COX6A2, NDUFB10, NDUFB9, PPM1B, PUS1, RYR1, SLC25A12
